Paper: PMC6838157
Gene lists read by software from the paper's tables and supplementary files (Rummagene). Names were converted to human gene symbols, whatever the organism studied; row order is not kept.

Column: 41598_2019_52733_MOESM1_ESM.docx-1-Gene_Symbol
Caption: 54. Our cohort represent the largest celiac disease mucosal transcriptomic cohort to date9–12 (Table **S1**)  Supplementary information
Genes (33): KIF15, CDC6, SGO2, NDC80, BIRC5, SPDL1, TOP2A, DLGAP5, BRCA2, AURKA, NEK2, RANBP1, MKI67, NCAPG, CDCA8, KNTC1, BIRC3, PLK1, TPX2, CCNB1, SMC2, KIF4A, CDCA2, ZFP42, TTYH1, CCNA2, NUF2, CEP55, KIF14, ASPM, UBE2S, PRC1, HELLS

Column: 41598_2019_52733_MOESM2_ESM.xlsx-core_878_genes-Suppl_Table_1A_878_differentially_expressed_genes_between_celiac_and_Ctl_training_cohort
Caption: tissue. Our cohort included 54 children (mean age of 8 years), randomly assigned to 2:**1**  Dataset 1
Genes (870): EZH2, JDP2, DBF4, KCNQ1, RBM12B, TNPO2, AKAP7, AGPAT3, LRP8, SPRY2, SMC2, MLEC, PPARGC1B, ENDOD1, TENT5C, POGLUT3, MTHFS, CAMK2N1, BTNL8, EDN1, RNGTT, UTP20, SLC5A1, RRBP1, GNPNAT1, CCDC163, EXOSC9, NEO1, TRIB2, SLC2A12, SLC25A6, ITGAE, BTN2A2, LINGO4, ANKRD22, SLC39A4, SSBP1, CDCA2, DTL, E2F7, CDCA8, HYOU1, N4BP2, DHRS7, MIEN1, ACTG2, THRA, CENPK, BECN1, FGL2, RPL31, UTRN, SFRP1, NETO2, ADI1, SLC13A2, SLC39A10, CIITA, ANK3, GABARAPL1, NXPE3, MIS18BP1, TUSC1, DOCK10, DNASE1, LBH, FAH, BIRC3, HMGCS2, CIP2A, ASPM, TARS2, NRDC, RPS23, IL3RA, NUGGC, ABCB1, CYP3A4, PGRMC2, SLC15A2, PRDM1, XPNPEP3, PSMA4, RRP1, TIMP2, IGLL5, APAF1, HIF1A, WDFY1, UNC5CL, ITGAX, DPF3, BICD2, NT5E, MET, CLRN1, ADH4, UBR4, ASPHD2, SEMA3B, HACD3, FCGR2A, CCDC18, PPDPF, SGO1, GBP1, DGCR6, ACE, RNF11, SMC5, PKP2, CTNNAL1, DAPP1, SORL1, FAM107B, NCOA3, CDC23, TBPL1, SPDYA, DHX57, SAMD9L, SLC2A5, DMPK, LRG1, MZB1, MOCS1, DUSP4, ARG2, ARHGAP30, TMEM220, LPIN1, CYB5D2, LZTS2, EIF4EBP2, GPD1, SLC39A3, F10, MEP1A, RCSD1, TGS1, HSD17B11, MYO1D, PHYH, KCNK10, SNX33, PRR5L, KIF20B, MANF, CKAP2L, ADH6, NPNT, C16orf54, ARHGEF39, PRKDC, IRF9, GRAMD1B, TM4SF20, SMC4, CEP57L1, IRF1, CYP2C9, BICD1, SECTM1, CENPF, PRKG2, TXLNA, ANO10, PBK, NCAPD2, NCAPD3, RBBP8, CCNA2, ARHGAP11B, GLCCI1, GINS4, DIRAS2, CTLA4, ATAD5, ACADSB, ABHD6, LMO4, CHRNA5, IKZF3, L3MBTL2, TMEM37, TSHZ1, GINS1, ADIRF, ZFYVE19, RAB2B, EPB41L4B, FCN1, TMEM92, PEBP1, SLC19A1, TM4SF4, PDZK1, SCAI, WARS1, LYPD5, INPP5B, TRIM11, PARP14, CEP128, VSIR, TMEM165, TTC36, CCDC125, DCAF17, DGAT2, SDR39U1, ERAP2, KPNA2, MXI1, BTN3A3, GBP4, ZNF503, CDC20B, CYP4F2, UQCRHL, TACC3, CKAP5, CGAS, BPHL, EEIG1, PCK1, RXYLT1, RGPD1, BRCA1, VPS13C, IKZF2, TRIM69, ARFGEF2, HMGB3, SKI, UNC5D, ACTR2, ECT2, POLR2J3, KIF14, PDK2, PERP, ENPEP, IRS2, EHD4, CTRC, UBE2Z, MAF, XPNPEP2, DPY19L1, CEACAM6, F7, DIAPH3, TNFAIP2, AMN, AKR7A3, PAQR4, CDK1, APC2, NUB1, FGD5, COL25A1, TNFRSF13C, LDHC, PTGR1, TNIP3, S100G, OAF, HTATSF1, TM9SF1, SLC28A2, RIPOR2, AGMO, NUF2, CEP78, DLGAP5, MAGOHB, UBD, MYCBP2, EFNA1, PHF24, DLEC1, LPL, NLRC5, RTKN2, ZBP1, CLEC7A, GIPR, GBP2, SMG1, NR3C2, MAOA, TPM4, FASN, HSDL2, PHF11, ALG11, NBPF14, CNNM3, FAM111A, PRKD3, SMCHD1, RSAD2, TAF13, ROBO1, CYP1A1, GSTCD, ATP9A, BRCA2, CCDC66, BTN3A1, SPDL1, PHLDB3, MMP12, CCDC43, LCT, SLFN5, PKIB, KNL1, CLDN2, SMLR1, SLC1A1, JAK2, GCC2, MS4A10, JPT1, SP140, FTH1, RNF213, C1orf115, STK17A, ELMO1, MYO5A, RETSAT, PTPN7, CDHR5, DERL3, SLFN13, PRKCD, CDK20, IFT20, MPHOSPH9, FBP1, SLFN12L, UBL3, HPGD, SUSD2, LRRK1, HDAC5, MATN2, CCDC137, HNRNPAB, PLXNC1, MT1H, CTPS2, SLC20A1, TPX2, CTSE, ADGRD2, C8orf82, RNF186, AQP10, AQP7, SIGLEC15, CDKN2B, KLHL6, EIF3L, MSRA, CASP1, PINK1, SNX10, SLC38A1, TOP2A, ITK, IGSF9, POU2F2, ACOX1, SLC17A4, UGT2A3, EEF1A1, CSPG4, HNRNPH1, LIPA, NFATC2, INSIG1, SLC30A1, SLC39A14, AK1, APOA4, PIWIL2, APOC3, ESCO2, LDHB, NEU4, ACKR4, UACA, NBAS, ABHD4, ANLN, MCOLN2, NHP2, DUSP11, BTNL3, KRT20, DIP2C, RBM44, DNAJC5, MT1M, GCNT4, CPNE5, H1-2, EIF2B3, CHP2, TTLL3, HCN3, ZNF395, TMEM25, TGM2, ADGRE2, UBE2S, DOK4, ABCG5, UNC93A, VRK1, TSPAN10, SLC43A2, TRIM31, ATP11B, SLC7A11, DGAT1, AADAC, HEBP1, LEMD3, GPR18, ZNF711, LTN1, TTYH1, SULT2A1, TRIP13, CYBRD1, GK, OSBPL3, MERTK, TRAF1, APOBEC3G, ARHGEF3, MX1, SEMA6C, REEP3, DPEP1, TMEM229A, SNX22, GNG12, GTSE1, APOL6, SMIM24, SLC6A4, DPP4, KLHL34, APOA1, SYNE2, MAZ, ASCC3, TYMP, SGO2, SMG6, LAYN, CKAP2, PDGFC, SSX2IP, APOBEC3C, ZC3H18, ASAH2, IFI16, CIMAP1B, RPL13A, DTWD2, CNTRL, HACL1, CCL5, COG4, PSMB9, MKI67, CACFD1, SULT1B1, IFNG, REG4, PARM1, MMS22L, DNASE1L3, RP2, ACAT1, KIF23, PUM3, TREM1, SRRT, ENPP7, PTPRF, DUOXA2, PRR15, SMIM5, GRIN2A, IGFBP5, CLCN3, PTPRC, TNFAIP3, INO80E, PRICKLE3, ODC1, CARS1, TSEN2, TUSC3, TMEM120A, STAT2, TSPAN3, NDFIP2, THSD4, RASSF5, SLC6A6, POLQ, EEF1AKMT3, HSPA14, DDHD1, TREH, C8A, CCDC152, DDX60, EPS8L2, ELP6, CLSPN, NSMF, NOP14, IL10RA, DOCK8, SRFBP1, HAPLN1, LTBP1, CENPL, AOC1, RBP2, SP140L, ST6GAL2, ETV7, BUB1, FRMD1, DPY19L3, ANKDD1A, MS4A8, TMPRSS15, HMGCS1, RUNDC3B, MSL3, NPIPB5, ZNF638, SEC16B, RABL2B, NDN, CCDC39, OAS3, SYNPO2, PRR11, SLAMF7, BTN2A1, RENBP, GBP5, EXO1, FKBP14, ZWINT, XRN1, ACADM, EIF4ENIF1, SLC1A4, CYB5A, H2AC25, C17orf78, NME1, HPS5, MIXL1, DRC12, SPON1, PDK4, LMNB1, RGS16, PRDM15, ZNF580, LYAR, BIRC5, CHLSN, MT1G, MT1X, RPL34, RBP1, PPP1R1A, MAPK7, NDE1, ATAD2, FFAR2, XRCC4, NPY, LRRC19, CCDC9B, TSPAN5, ADAMDEC1, MTX3, SI, N4BP1, SORD, TVP23C, CCL11, CTSS, SLC23A1, TIMM17A, H1-3, PIK3R3, CCT5, RRM2, S1PR3, LRRC75A, ERICH4, LRAT, MAP4K1, DTX3L, PSMA5, LAMA1, TAP2, SLC26A3, CES2, NUP58, MUC13, RHOU, GLIPR1L2, LIX1, NCOA4, FCHSD2, MPC1, SLC46A1, FRMD3, CDC6, CERS2, CAP1, BLZF1, CAT, PSMD12, GGN, POLD3, ASPRV1, FABP2, WDR90, CORO1C, PDIA4, ZFP42, NUP54, KNTC1, ACAA2, HADHB, RAB17, CDHR2, NEDD8, HLA-DMB, FCER1A, MGAM, PCNT, MYOF, GSTA1, SLC6A19, CD3G, IGSF23, SORBS3, CALU, FLVCR2, CEP55, ANKRD36C, CCNB1, DHDH, CD226, CEP97, ANKRD36, GSTA2, IGFBP3, PLK1, FBXO2, MAP3K5, SELENOP, SH2D7, LAX1, FRZB, FOXN3, FCRL5, UGT1A10, HELLS, DGCR8, CCDC117, PPARGC1A, APOL1, IYD, EFCAB5, PSMD2, HSPD1, SFMBT2, CCDC14, STARD4, SERPINB6, LPAR1, KLRD1, ENAM, HLA-E, AFG2A, WWC1, LRRC8C, TMEM131L, LAP3, MICB, LRR1, PELI2, FKBP11, IFI44, PTPRD, OAT, YWHAH, FMO5, DNMT1, SAMD9, ITGB5, RPL17-C18orf32, PRC1, DDX5, NDUFS8, UGT2B7, SLC22A1, BDH2, BTAF1, DSC2, SEMA5A, SFRP5, NCAPG, TRIM22, ABCG2, SCARB1, RPN2, KCNK15, HSPBP1, CKAP4, TMEM209, BST1, CIDEB, AGR2, GRIN2B, EPHX2, CENPE, USP10, CYBB, KIF4A, PLIN2, SLC5A12, RD3, GRB10, WDR73, STAT5A, SUPT16H, MME, C2CD4A, MIA2, SIRPA, OAS2, PRAP1, STAT1, CBX2, HMMR, SNX24, HEATR3, RRP12, IRF4, PRXL2A, AURKA, NR1H3, SLC28A1, ME1, SYNJ2BP-COX16, ANXA13, FCRL2, APOL2, RHOBTB2, APOL3, PRR5, IMMP2L, CD300LD, ITGA4, IFI44L, THRB, HJURP, RCC2, MRPL44, MDK, HSP90B1, FAM221B, DYNC1H1, ALCAM, DEPDC1, CXCL11, AKAP19, TMEM63A, CASP8, SHCBP1, PDK1, SLC10A2, FAM3D, EDN3, GPATCH4, ITGAL, VAMP1, MEP1B, PLOD2, PPP1R15B, HRH2, C2, APOB, SLC9A7, MYLK, INSC, NUCB2, RASGRP1, IL32, RANBP1, TUT7, ATP5MGL, RAD51AP1, C4A, KIF11, TIGIT, PBLD, SLC35G1, CD38, HYI, PARP9, SLFN11, EIF4A1, ENPP3, CCL28, HDAC1, RIPK2, SLC2A2, TBX3, NDC80, AKR1B10, IFI27, CD36, EHF, CYTH4, SLC3A1, KIF15, EPRS1, MYH14, PEPD, TRPM6, ITM2B, ALDH1L2, PLK3, ST6GALNAC5, SLC15A1, INSR, VNN1, SEMA6A, TRHDE, GATA5, IL1RN, WDR72, ALDOB, CD24, OCIAD2, NEK2
